Paper: PMC8268673
Source: Rummagene, which extracts columns of genes from supplementary tables. Genes are given as human symbols even where the study used another organism, and not in the table's order.

Column: main.nxml--Proteins
Caption: Multi-omics analysis identified a panel of molecules (**Table 1**)  Biomarker panel identified from multi-omics analysisMX1WARSPFN1CPSF6S100PTFF3SERPINC1HBDHEBP2SRP14PGK1S100A12HSP90AB1GDI2ARHGAP1BPIFB1RUVBL1HNRNPA1OPRPNACTN4FARSADCDIDH1PSME2CAPZBTYMPPKMEEF1A1MYL6S100A6
Genes (30): ACTN4 ARHGAP1 BPIFB1 CAPZB CPSF6 DCD EEF1A1 FARSA GDI2 HBD HEBP2 HNRNPA1 HSP90AB1 IDH1 MX1 MYL6 OPRPN PFN1 PGK1 PKM PSME2 RUVBL1 S100A12 S100A6 S100P SERPINC1 SRP14 TFF3 TYMP WARS1

Column: mmc2.xlsx-Sheet1-Unnamed_1
Caption: (PCA) and unsupervised clustering analysis segregated patients with COVID-19 (Figures 1C and S1, and **Table S1**)  Table S1. Total proteins identified in the respiratory specimen of COVID-19 POSITIVE, COVID-19 NEGATIVE AND H1N1 2009PDM Patients linked to Figure 1
Genes (1213): A1BG A2M AAK1 AARS1 AARSD1 ABCE1 ABRACL ACLY ACO2 ACP1 ACSL4 ACTB ACTC1 ACTN1 ACTN4 ACTR1A ACTR2 ACTR3 ADH1C ADH7 ADSL AFM AGFG1 AGL AGR2 AGT AHCY AHNAK AHSA1 AHSG AIFM1 AK1 AKR1A1 AKR1B10 AKR1C2 AKR1C3 AKR7A2 ALB ALCAM ALDH18A1 ALDH1A1 ALDH3A1 ALDOA ALOX15 ALYREF AMY1A ANKFY1 ANKH ANKS3 ANO9 ANP32A ANP32B ANP32E ANPEP ANXA1 ANXA11 ANXA2 ANXA3 ANXA4 ANXA5 ANXA6 ANXA8 AP1B1 AP1G1 AP2A2 AP2B1 AP2M1 AP3M1 APCS APEH APEX1 API5 APOA1 APOA2 APOA4 APOB APOC3 APOE APOH AQR ARCN1 ARF1 ARF4 ARF5 ARF6 ARG1 ARHGAP1 ARHGAP18 ARHGDIA ARHGDIB ARHGEF1 ARL1 ARL8A ARPC1A ARPC1B ARPC2 ARPC3 ARPC4 ASS1 ATAD1 ATIC ATL3 ATP1A1 ATP1A3 ATP2A2 ATP5F1A ATP5F1B ATP5F1C ATP5MF ATP5PD ATP5PO ATP6V0A1 ATP6V0D1 ATP6V1A ATP6V1B2 ATP6V1D ATP6V1E1 ATP6V1F ATP6V1G1 ATP6V1H ATXN10 AZGP1 AZU1 B2M BANF1 BANK1 BCLAF1 BGN BHMT BIRC6 BLVRB BPI BPIFA1 BPIFA2 BPIFB1 BPIFB2 BPIFB3 BPIFB4 BPNT1 BRK1 BTF3 BTF3L4 BZW1 C1QBP C3 C4B C5 C6 C6orf58 C8B C9 CA1 CA2 CA6 CACYBP CAD CADM1 CALM3 CALML3 CALR CALU CAMP CAND1 CANX CAP1 CAPG CAPN1 CAPN2 CAPNS1 CAPRIN1 CAPS CAPZA1 CAPZB CARHSP1 CASK CAST CAT CBR1 CBX3 CCL28 CCT2 CCT3 CCT4 CCT5 CCT6A CCT6B CCT7 CCT8 CD14 CD5L CDC42 CDC42BPB CDK1 CES1 CFAP20 CFB CFH CFL1 CFL2 CHD4 CHIT1 CKB CKMT1A CLIC1 CLNS1A CLPB CLPTM1 CLTC CLU CMPK1 CNDP2 CNOT1 CNPY2 COL1A1 COL1A2 COL2A1 COL3A1 COL6A6 COPA COPB1 COPB2 COPE COPG1 COPS2 COPS7B COPS8 COPZ1 CORO1A CORO1C COTL1 COX5A COX6B1 CP CPAP CPLX2 CPN2 CPNE3 CPPED1 CPSF2 CPSF6 CPSF7 CRISP3 CRK CRNN CRYL1 CRYM CS CSDE1 CSE1L CSNK2A1 CSNK2B CST1 CST2 CST3 CST4 CST5 CSTB CSTF2T CTBP1 CTBP2 CTCF CTNNA1 CTNNBL1 CTSB CTSD CTSG CUL1 CUL2 CUTA CYBB CYP51A1 CYRIB DARS1 DAZAP1 DCAF7 DCD DCTN1 DDB1 DDC DDT DDX1 DDX21 DDX39A DDX39B DDX3X DDX5 DDX50 DDX6 DDX60 DEFA1 DENND5B DHX15 DHX30 DHX9 DLAT DLD DMBT1 DNAJA1 DNAJA2 DNAJB11 DNM1L DNM2 DNM3 DNPEP DNPH1 DOCK10 DPP3 DPP8 DPY30 DPYS DPYSL2 DR1 DRG2 DSG3 DSP DSTN DUT DYNC1H1 DYNC1I2 DYNLRB1 ECHS1 ECM1 ECPAS EEF1A1 EEF1A2 EEF1B2 EEF1D EEF1G EEF2 EFEMP1 EFHD2 EFTUD2 EIF2B3 EIF2S1 EIF2S3 EIF3A EIF3B EIF3D EIF3E EIF3F EIF3H EIF3L EIF3M EIF4A1 EIF4A2 EIF4A3 EIF4B EIF4E EIF4G1 EIF4H EIF5A EIF6 ELANE ELAVL1 ENO1 ENO2 ENO3 EPPK1 EPRS1 ERH ERMP1 ESYT2 ETF1 ETFA EVPL EXOSC2 EXOSC7 EZR FAM114A1 FAM3D FARSA FASN FBL FBP1 FBXO2 FCGBP FCGR3B FDCSP FEN1 FGA FGB FGG FGR FH FIP1L1 FKBP1A FKBP2 FKBP4 FLNA FLNB FMR1 FN1 FNTA FOXA1 FOXH1 FPGT FTH1 FUBP1 FUS G3BP1 G3BP2 G6PD GAA GANAB GAPDH GART GBF1 GBP1 GBP6 GC GCA GCH1 GCLC GCN1 GDAP1L1 GDI1 GDI2 GET3 GFPT1 GGT7 GIMAP4 GIMAP7 GIT1 GIT2 GLG1 GLO1 GLRB GLRX GLRX3 GLS GLUD1 GLYR1 GM2A GMPPB GMPS GNAI2 GNAI3 GNAO1 GNB2 GOLM1 GOT1 GOT2 GPD2 GPHN GPI GPX3 GRHPR GSN GSPT1 GSR GSTA1 GSTM3 GSTO1 GSTP1 GSTZ1 GTF2A1 H1-0 H1-4 H2AC1 H2AC18 H2AC6 H2AZ1 H2BC11 H2BC12 H3-3A H3C1 H3C15 H4C1 HACD3 HADH HADHA HBA1 HBB HBD HBG1 HBS1L HDAC1 HDAC2 HDGF HDLBP HEBP1 HEBP2 HEXA HK2 HK3 HLA-C HMBS HMGB1 HMGB2 HMGB3 HNMT HNRNPA0 HNRNPA1 HNRNPA2B1 HNRNPA3 HNRNPAB HNRNPD HNRNPF HNRNPH1 HNRNPH2 HNRNPH3 HNRNPK HNRNPL HNRNPLL HNRNPM HNRNPR HNRNPU HNRNPUL1 HNRNPUL2 HP HPCAL1 HPRT1 HPX HRG HRNR HSBP1 HSD17B10 HSD17B13 HSP90AA1 HSP90AB1 HSP90B1 HSPA1B HSPA4 HSPA5 HSPA8 HSPA9 HSPB1 HSPD1 HSPE1 HSPH1 HTN1 HUWE1 HYOU1 HYPK IDH1 IDH2 IDH3A IDH3G IFI16 IFI35 IFIT1 IGLL5 IL1RN ILF2 IMPDH2 INA IPO4 IPO5 IPO7 IPO9 IQGAP1 ISG15 ISYNA1 ITGB2 ITIH1 ITIH2 ITIH4 ITLN1 IVD JCHAIN JUP KCNAB2 KDM1A KDSR KHDRBS1 KHSRP KIF13B KIF2A KIF5A KLC2 KLK1 KPLCE KPNA3 KPNB1 KRT1 KRT10 KRT13 KRT14 KRT15 KRT16 KRT17 KRT18 KRT19 KRT2 KRT4 KRT5 KRT6A KRT6B KRT7 KRT74 KRT76 KRT78 KRT8 KRT9 KTN1 KYNU LANCL1 LAP3 LARP7 LARS1 LBP LCN1 LCN15 LCN2 LCP1 LDHA LDHB LGALS3BP LMNB1 LOC102724971 LONP1 LPO LRG1 LSM8 LSP1 LTA4H LTF LUC7L LUC7L2 LUC7L3 LUM LYPD3 LYPLA2 LYZ LZIC MACROH2A1 MAGOHB MANF MAP2K1 MAPK1 MAPRE1 MATR3 MCM2 MCM3 MCM4 MCM5 MCM6 MCM7 MCTS1 MDH1 MDH2 ME1 METAP2 MIF MMP8 MMP9 MNDA MPO MPP7 MRPL4 MSLN MSN MTAP MTCL1 MTHFD1 MTHFD1L MTPN MTREX MTX2 MUC1 MUC5AC MUC5B MUC7 MVP MX1 MYCBP2 MYEF2 MYH10 MYH2 MYH9 MYL12B MYL6 MYO1E NACA NAGK NAMPT NANS NAP1L1 NAP1L4 NAPRT NASP NCBP1 NDUFV1 NEDD8 NEFM NFYB NIBAN1 NIBAN2 NME2 NMT1 NOLC1 NONO NPEPL1 NPEPPS NPM1 NPM3 NQO1 NRAS NSUN2 NT5C NT5DC1 NT5DC2 NUCB1 NUCB2 NUCLEOLIN NUP160 NUP205 NUTF2 OAS3 OAT OGDHL OGT OLA1 OPA1 OPRPN ORM1 ORM2 OSTF1 OTUB1 OXCT2 OXSR1 P4HA1 P4HB PA2G4 PABPC1 PADI4 PAFAH1B2 PAFAH1B3 PAIP2 PAK2 PAM PAPSS1 PARK7 PARP1 PBDC1 PCBD1 PCBP1 PCBP2 PCNA PDCD6IP PDIA3 PDIA4 PDIA6 PDLIM1 PDS5B PDXK PEA15 PEBP1 PFAS PFDN2 PFDN5 PFKL PFKM PFKP PFN1 PGAM1 PGD PGK1 PGM1 PGM2 PGM2L1 PGP PGRMC1 PHB1 PHB2 PHGDH PIGR PIP PIR PITPNA PKM PLCXD3 PLG PLS1 PNP PNPT1 POLR2E POR PPA1 PPARD PPIA PPIB PPM1G PPOX PPP1CA PPP1R7 PPP1R8 PPP2CB PPP2R1A PPP2R2D PPP2R5C PPP2R5D PPP3R1 PRB2 PRDX1 PRDX2 PRDX3 PRDX4 PRDX5 PRDX6 PREPL PRH1 PRKACA PRKAR2B PRMT1 PRMT5 PROM1 PRPF19 PRPF31 PRPF40A PRPF8 PRPS1 PRPS2 PRR27 PRR4 PRRC1 PRSS3 PRSS8 PRTN3 PSAP PSAT1 PSMA1 PSMA2 PSMA4 PSMA5 PSMA6 PSMA7 PSMB1 PSMB10 PSMB2 PSMB3 PSMB4 PSMB7 PSMC2 PSMC3 PSMC4 PSMC5 PSMC6 PSMD1 PSMD11 PSMD12 PSMD13 PSMD14 PSMD2 PSMD3 PSMD6 PSMD7 PSME1 PSME2 PTBP1 PTBP3 PTGR1 PTPA PTPN23 PTPN6 PURA PURB PUS7 PYCARD PYGB PYGL QDPR QSOX1 RAB10 RAB11B RAB18 RAB1A RAB21 RAB2A RAB35 RAB5A RAB5C RAB6A RAB7A RAC1 RACK1 RAD23A RAD23B RALA RAN RANBP1 RAP1B RAP1GDS1 RARRES1 RARS1 RBBP7 RBM10 RBM3 RBM39 RBM8A RBP4 RCC2 RCN2 RDX RELCH RETN RFC5 RGS10 RHOA RIGI RMDN3 RNH1 RNPEP RO60 ROMO1 RPL10 RPL10A RPL11 RPL12 RPL14 RPL15 RPL17 RPL18A RPL22 RPL23 RPL27 RPL3 RPL30 RPL36 RPL38 RPL4 RPL5 RPL7 RPL7A RPL9 RPLP0 RPLP1 RPLP2 RPN1 RPN2 RPRD1B RPS10 RPS11 RPS12 RPS13 RPS14 RPS15 RPS15A RPS17 RPS19 RPS2 RPS23 RPS24 RPS26 RPS27A RPS29 RPS3 RPS3A RPS4X RPS5 RPS6 RPS7 RPS8 RPS9 RPSA RTCB RUVBL1 S100A11 S100A12 S100A14 S100A4 S100A6 S100A7 S100A8 S100A9 S100P SAA1 SACM1L SAE1 SAMHD1 SAR1A SBDS SCD SCEL SCFD1 SCGB1A1 SCGB2A1 SCLY SCP2 SDF2L1 SDHA SEC14L3 SEC61A1 SELENBP1 SERBP1 SERPINA1 SERPINA10 SERPINA3 SERPINA6 SERPINB1 SERPINB10 SERPINB13 SERPINB3 SERPINB4 SERPINB5 SERPINB6 SERPINC1 SERPIND1 SERPINF1 SERPINF2 SERPING1 SET SF3A1 SF3B1 SF3B3 SF3B4 SFN SFPQ SH3BGRL3 SH3GL1 SHKBP1 SHMT2 SKAP2 SKP1 SLC25A11 SLC25A12 SLC25A3 SLC25A5 SLC25A6 SLC27A2 SLC39A7 SLC4A1 SLC4A7 SLPI SMARCA4 SMARCC2 SMC2 SMC3 SMC4 SMDT1 SMG1 SMIM22 SMR3B SNAP91 SNCA SNCB SND1 SNRNP200 SNRPA1 SNRPB SNRPB2 SNRPD1 SNRPD2 SNRPD3 SNRPE SNRPG SNU13 SOD2 SORD SPARCL1 SPINK5 SPR SPRR1B SPRR3 SPTA1 SPTAN1 SPTBN1 SRGAP2B SRM SRP14 SRP68 SRP72 SRSF5 SRSF7 SSB SSBP1 SSR1 SSR3 ST13 ST8SIA2 STAG1 STAG2 STAM STAT1 STATH STIP1 STK4 STMN1 STOM STOML2 STT3A STT3B STX5 STXBP1 SULT1A4 SUMO3 SUPT5H SUPT6H SURF4 SYN1 SYNCRIP TAGLN2 TALDO1 TARDBP TARS1 TCN1 TCP1 TF TFF3 TFG TGM2 TGM3 THOC2 THRAP3 TIA1 TIAL1 TIMP1 TKFC TKT TLN1 TM9SF3 TMED7 TMED9 TMEM68 TMPO TMSB4X TNFAIP8 TNPO1 TOMM20 TOP2A TOR1B TP53 TPI1 TPM1 TPM3 TPT1 TRA2B TRIM28 TSN TSPAN1 TSPO TSPYL2 TSTD1 TTR TUBA1A TUBA1C TUBA4A TUBB TUBB4B TUBB6 TUBB8 TUBG1 TUBGCP2 TUFM TXN TXN2 TXNRD1 TYMP U2AF1 U2AF2 UAP1 UBA1 UBA2 UBA6 UBE2I UBE2K UBE2L3 UBE2L6 UBE2N UBE2V1 UBE3A UBQLN2 UBR4 UBTF UBXN1 UCHL1 UCHL3 UFC1 UGDH UGGT1 UGP2 UGT2A1 UQCRC1 USO1 USP14 USP39 USP5 USP7 USP9X UTY VARS1 VBP1 VCL VCP VDAC1 VDAC2 VIM VPS25 VPS29 VPS35 VPS4B VTN WARS1 WASHC2A WFDC2 XPO1 XPO7 XRCC5 XRCC6 XRN2 YARS1 YBX3 YES1 YTHDC1 YWHAB YWHAE YWHAG YWHAH YWHAQ YWHAZ ZG16B ZMPSTE24 ZNF280D

Column: mmc5.xlsx-Sheet1-Supplementary_Table_4_Correlation_analysis_of_the_respiratory_specimen_of_COVID-19_POSITIVE_COVID-19_NEGATIVE_AND_H1N1_2009PDM_Patients
Caption: biosynthesis and glycosylphosphatidylinositol (GPI) anchor biosynthesis (r2 > 0.5, p < 0.05, Figure 3E, **Table S4**)  Table S4. Correlation analysis of the respiratory specimen of COVID-19 POSITIVE, COVID-19 NEGATIVE AND H1N1 2009PDM Patients linked to Figure 3
Genes (131): ACTB ACTN1 ACTN4 ADH1C AGR2 AKR1A1 AKR1B10 ALDH3A1 ANXA3 APOA1 ARHGAP1 ASS1 ATIC ATP5PD ATP6V1H B2M BPIFB1 C3 CAD CADM1 CAP1 CAPG CAPZB CCT4 CFB CFL1 CLTC COPB1 COPE COPG1 CPSF6 CTBP2 CTSD CYRIB DOCK10 EEF1A1 EEF1G EFHD2 EIF4A1 ENO1 FARSA FBP1 FGB FH G6PD GAPDH GDI2 GPD2 GPI GSN GSTA1 HBB HBD HEBP2 HNRNPA1 HNRNPA2B1 HNRNPK HPX HSP90AB1 HSPA8 HTN1 IDH1 IFI16 IGLL5 KPNB1 KTN1 LAP3 LCN2 LCP1 LTF MSN MUC5AC MX1 MYL12B MYL6 NAMPT NPM1 OAS3 OPRPN PADI4 PCBP1 PFKM PFN1 PGAM1 PGK1 PGM1 PKM PPIA PRDX3 PSAP PSMA4 PSME2 PYCARD RAB1A RAB35 RAB5C RPS5 RUVBL1 S100A12 S100A6 S100A8 S100A9 S100P SDF2L1 SERPINA1 SERPINA10 SERPINB1 SERPINB3 SERPINC1 SF3B3 SFN SMG1 SRP14 SSR3 STT3B STXBP1 TAGLN2 TALDO1 TFF3 TKT TLN1 TPI1 TUBB TXN TYMP UBE2L6 UFC1 VCL VIM WARS1 YWHAB
